Paper: PMC7414858 (part 7 of 15)
Gene lists read by software from the paper's tables and supplementary files (Rummagene). Names were converted to human gene symbols, whatever the organism studied; row order is not kept.

Column: 41467_2020_17405_MOESM8_ESM.xlsx-BM36_eGenes-Table_of_BM36_eGene_results_with_each_line_being_a_gene_and_its_most_significant_eQTL; 41467_2020_17405_MOESM8_ESM.xlsx-BM36_eGenes_forNetwork-Table_containing_the_BM36_eGenes_that_were_included_in_the_BNs
Caption: additional brain regions in the MSBB dataset, the superior temporal gyrus (BM22, Supplementary Data **5**)  Supplementary Data 5
Genes (1904): A2ML1, AADAT, AASDH, ABCA13, ABCA4, ABCA5, ABCA6, ABCA8, ABCA9, ABCC3, ABCC5, ABCC6, ABCC8, ABCG5, ABHD12, ABLIM3, ACAD8, ACADS, ACCS, ACMSD, ACO1, ACOT1, ACOT2, ACOT4, ACOT8, ACP6, ACSF2, ACSL5, ACSL6, ACTR8, ADA2, ADAD2, ADAM15, ADAM20, ADAM21, ADAM32, ADAMTS14, ADAMTS18, ADAMTS3, ADAMTS8, ADAMTSL4, ADAR, ADAT1, ADCK2, ADCY10, ADCY3, ADCY4, ADD3, ADGRE5, ADGRV1, ADI1, ADORA2B, ADPRM, ADRA2C, AEBP1, AFDN, AFG2B, AGA, AGAP9, AGL, AGMAT, AGT, AGTRAP, AHRR, AIF1L, AIFM2, AIMP2, AIRIM, AK5, AK8, AKAP3, AKAP8, AKR1C1, AKR1C2, AKR1E2, AKT2, ALAD, ALDH16A1, ALDH2, ALDH7A1, ALDH8A1, ALDH9A1, ALDOB, ALG12, ALG2, ALG6, ALG8, ALKBH8, ALPK3, AMACR, AMFR, AMH, AMIGO1, AMIGO3, AMT, ANAPC13, ANAPC4, ANKDD1A, ANKDD1B, ANKH, ANKMY2, ANKRD18B, ANKRD27, ANKRD36, ANKRD36B, ANKRD42, ANKRD45, ANKRD53, ANKRD65, ANKS1A, ANO2, ANO5, ANO7, ANXA11, ANXA7, AOAH, AOPEP, AP1M1, AP1S3, AP2A2, AP3B2, AP3S2, AP4E1, APH1B, APIP, APOL4, APTX, AREL1, ARFGAP3, ARHGAP18, ARHGEF10, ARHGEF19, ARL14EP, ARL16, ARL17A, ARL17B, ARL6IP5, ARNT, ARPC2, ARPIN-AP3S2, ARSA, ARSB, ART3, ART4, AS3MT, ASAH1, ASAP1, ASAP2, ASAP3, ASCL5, ASL, ASNSD1, ASPDH, ASPN, ASRGL1, ATAD3B, ATAD3C, ATF7IP2, ATIC, ATL2, ATP10D, ATP1A4, ATP23, ATP5F1C, ATP5MC1, ATP5MC3, ATP5ME, ATP6AP1, ATP6V0E2, ATP6V1B1, ATP6V1E2, ATP7B, ATP9B, ATRAID, AXDND1, AZIN1, B3GALNT2, B4GALT4, BAIAP3, BARD1, BATF3, BAZ1A, BBS2, BBS9, BCL2L14, BCLAF3, BCO2, BDH2, BEND6, BET1L, BEX5, BICDL1, BID, BIN3, BKGD, BLOC1S1, BLTP1, BLTP3A, BORCS5, BORCS7, BPHL, BRD3, BSPRY, BTN3A2, BTNL9, C11orf24, C14orf132, C1QTNF3, C1QTNF7, C1orf174, C20orf203, C20orf96, C21orf140, C22orf23, C2orf80, C4orf33, C6orf120, C8orf58, C9orf85, CA1, CA3, CA4, CAB39L, CABCOCO1, CABP4, CABYR, CACYBP, CALHM6, CALN1, CAMLG, CANX, CARD8, CARD9, CASP7, CASP8, CASQ1, CAT, CBLN3, CBR3, CC2D2A, CCDC110, CCDC13, CCDC144A, CCDC15, CCDC154, CCDC158, CCDC167, CCDC169, CCDC169-SOHLH2, CCDC171, CCDC174, CCDC25, CCDC32, CCDC38, CCDC40, CCDC62, CCDC66, CCDC7, CCDC73, CCDC74A, CCDC81, CCDC82, CCDC88B, CCDC90B, CCDC91, CCDC93, CCNB1IP1, CCNDBP1, CCNI2, CCNT2, CCSER2, CCT8, CCZ1, CCZ1B, CD151, CD38, CD46, CD59, CD82, CDC42EP3, CDC42SE1, CDH1, CDH23, CDHR1, CDK2AP1, CDK3, CDK5RAP2, CDKAL1, CDKN2B, CDON, CDRT4, CEBPZ, CENPH, CENPK, CENPO, CENPP, CENPQ, CENPV, CENPX, CEP192, CEP44, CEP57, CEP63, CERS1, CERS5, CES1, CFAP100, CFAP119, CFAP20, CFAP210, CFAP263, CFAP410, CFAP46, CFAP47, CFAP61, CFAP69, CFAP97, CFTR, CGGBP1, CH25H, CHAF1A, CHCHD2, CHCHD5, CHD1L, CHD9, CHKB, CHL1, CHLSN, CHMP3, CHMP4A, CHPT1, CHRM5, CHRNA5, CHST10, CHST3, CHTOP, CHURC1, CIAO3, CIB2, CIMIP5, CIT, CKAP2, CKMT2, CKS2, CLBA1, CLDN18, CLDN4, CLEC18A, CLGN, CLHC1, CLNS1A, CLTCL1, CLUL1, CMTR2, CNGA4, CNKSR1, CNOT7, CNPPD1, CNRIP1, CNST, COA1, COA6, COA8, COASY, COG6, COL16A1, COL28A1, COL5A3, COL6A1, COMMD4, COP1, COPA, COPE, COQ8A, COQ9, CORO7, CORO7-PAM16, COX10, COX14, COX6B1, CPAP, CPB2, CPNE1, CPNE8, CPS1, CPSF1, CPT1B, CPVL, CPZ, CR1, CRACR2B, CRBN, CRCP, CRHR2, CRIPTO, CRYBG3, CRYZ, CRYZL1, CSAD, CSDC2, CSGALNACT1, CSGALNACT2, CSTF2T, CSTPP1, CTHRC1, CTNNB1, CTPS1, CTSB, CTSO, CTXND1, CUBN, CWF19L1, CYB561, CYB5A, CYBRD1, CYP17A1, CYP2D6, CYP2R1, CYP4F12, CYP4F3, CYP4V2, CYP7B1, DAAM1, DAB1, DARS2, DBF4B, DBNL, DCAF17, DCAKD, DDHD1, DDIT4, DDO, DDT, DDTL, DDX11, DDX25, DDX51, DDX55, DDX60L, DECR2, DEMA1, DENND4B, DENND5A, DGCR2, DGCR6, DGKQ, DHFR, DHODH, DHRS1, DHRS4, DHRS4L2, DHX32, DHX35, DHX38, DIS3L, DISP2, DKK3, DLD, DLG5, DMAC2, DMAC2L, DMBT1, DMGDH, DNA2, DNAH10, DNAH11, DNAH7, DNAI3, DNAJC13, DNAJC15, DNAJC18, DNASE1L1, DNLZ, DNM1, DNMT3B, DNTTIP1, DNTTIP2, DOK7, DPH1, DPM2, DPP4, DPP7, DPY19L2, DPYSL5, DR1, DRAM2, DRC11, DRC2, DRC4, DRC8, DRICH1, DSC1, DSCC1, DSEL, DTYMK, DYM, DYNC1I2, DYNC2LI1, DZIP1L, EBF3, EBNA1BP2, ECI2, ECPAS, ECRG4, EDEM2, EEF1AKMT2, EEF1AKMT3, EEF2K, EFCAB13, EFCAB5, EFCAB7, EFHB, EHD3, EIF1AX, EIF2AK1, EIF2B2, EIF2B3, EIF3C, EIF3CL, EIF4E, EIF5AL1, ELAC2, ELOVL5, ELP1, ELP3, EMB, EMC1, EMC7, EMILIN3, EMP2, ENDOG, ENGASE, ENO4, ENTPD1, ENTPD7, EPB41L5, EPCAM, EPDR1, EPG5, EPHA10, EPHX2, EPS8L2, ERAP1, ERAP2, ERC2, ERCC2, ERCC5, ERCC6, ERICH1, ERMP1, ERO1B, ERV3-1, ERVH48-1, ESCO1, ETFDH, EXO5, EXOSC10, EXOSC6, EXT2, EYA1, F11, F11R, FAAH, FADS1, FAHD1, FAIM, FAM114A2, FAM131C, FAM135A, FAM153A, FAM162A, FAM177A1, FAM194C, FAM221A, FAM227A, FAM228A, FAM228B, FAM234B, FAM3A, FAM47E, FAM81B, FAM89A, FAM8A1, FANCA, FARP2, FARS2, FAS, FASTKD4, FAT2, FBLL1, FBN2, FBXL4, FBXL6, FBXO28, FBXO7, FCRLB, FDX1, FDXR, FGF11, FGF23, FGF5, FGFR4, FHL3, FIGNL1, FIRRM, FKBP11, FLCN, FLG, FLG2, FLT3, FLVCR1, FLYWCH1, FMN1, FMO2, FMO5, FN3KRP, FNBP1, FNDC7, FOXE1, FOXN2, FOXRED1, FOXRED2, FPGT, FPGT-TNNI3K, FRA10AC1, FRAS1, FREM2, FREM3, FSIP2, FTCD, FTSJ3, GAA, GALM, GALNT1, GALNT3, GALNT6, GALNT9, GAS2L1, GAS2L3, GATAD2A, GATC, GATD1, GBP3, GBP7, GCC2, GCDH, GCFC2, GCLM, GCM2, GDI2, GEMIN4, GEN1, GET1, GFM2, GGA1, GGCT, GGCX, GGH, GHRL, GLB1L3, GLCCI1, GLIPR1, GLIPR1L2, GLIPR2, GLO1, GLP2R, GLRX5, GLT1D1, GLYATL2, GMCL1, GMPPB, GMPR, GNB3, GNLY, GNMT, GNPDA2, GNRHR, GOLGA6L9, GOLPH3L, GOSR1, GPC1, GPD1, GPD1L, GPNMB, GPR108, GPR171, GPR180, GPR27, GPSM2, GPX2, GRAMD1A, GRAMD2B, GREB1, GRID2, GRM1, GRSF1, GSDMD, GSDME, GSG1, GSK3B, GSTM3, GSTM4, GSTM5, GSTO2, GSTP1, GSTT2, GSTT2B, GSTZ1, GTF2A1L, GTF2A2, GTF2H1, GTF2H2, GTF2H2C, GTPBP10, GTPBP6, GUCA1B, GUCY2C, GYPE, GYS2, H4C11, H4C8, HACE1, HAGH, HAGHL, HAP1, HAS1, HAUS4, HBS1L, HEATR3, HEBP2, HELB, HELLS, HEMK1, HEMK2, HERPUD1, HES6, HFM1, HGFAC, HHATL, HIBADH, HIBCH, HINT3, HLA-DOB, HLCS, HMGCLL1, HMGN3, HMGXB3, HNF4G, HP, HPR, HPSE, HRNR, HSD17B12, HSD17B13, HSD17B6, HSDL1, HTD2, HYAL3, HYI, IBA57, ICA1L, ICMT, IDH1, IFI16, IFI27L2, IFIT1, IFIT5, IFNAR2-IL10RB, IFT122, IFT38, IFT46, IFT70A, IFT80, IFT88, IGSF1, IKBIP, IL10RB, IL11RA, IL17RC, IL18R1, IL21R, IL33R, IL5, IL7, ILRUN, IMMT, IMPG1, IMPG2, INO80E, INPP1, INPP5B, INSM2, INTS1, INTS10, IPO8, IPO9, IQCB1, IQCN, IQGAP1, IRAG1, IRF6, ITGB1BP1, ITGB3, ITGB3BP, ITIH4, ITPA, ITPR2, IVD, JAK1, JAKMIP3, JMJD7-PLA2G4B, JPH2, JRK, KANSL1, KAT2B, KATNAL2, KBTBD7, KCNAB3, KCNMB4, KCNT1, KCTD21, KCTD7, KHNYN, KIAA0930, KIAA1671, KIAA2012, KIF17, KIF20B, KIF3B, KIFC2, KLB, KLF8, KLHDC4, KLHL24, KLKB1, KLRC2, KLRC3, KLRC4, KLRK1, KNOP1, KNSTRN, KRABD2, KRABD5, KRI1, KRR1, KYAT3, L3HYPDH, LACTB, LACTB2, LAGE3, LAMC1, LAMC3, LAMTOR3, LAMTOR5, LAPTM4B, LARP6, LARP7, LARS1, LARS2, LATS1, LAYN, LCA5, LCA5L, LCN15, LCNL1, LDAH, LDLRAP1, LEKR1, LEPROT, LGALS8, LHCGR, LIAT1, LIG3, LILRA2, LILRA6, LIMK2, LINS1, LIPI, LIPT1, LLGL2, LMAN2L, LMF1, LMO7, LNP1, LONP2, LPIN1, LRIT3, LRP2BP, LRP6, LRPAP1, LRPPRC, LRRC2, LRRC23, LRRC34, LRRC37A, LRRC37A2, LRRC39, LRRC56, LRRC61, LRRC8A, LRRCC1, LRRFIP2, LRRIQ3, LSG1, LSM7, LSMEM1, LSS, LTBR, LURAP1, LURAP1L, LY6K, LY75, LY75-CD302, LYSMD4, LYZ, M6PR, MAB21L3, MADCAM1, MADD, MAEL, MAGEC3, MAN2B1, MAN2C1, MANEA, MAP1LC3A, MAP2K2, MAP2K5, MAP3K15, MAP3K3, MAPDA, MAPK12, MAPKBP1, MARCHF1, MARS2, MARVELD3, MASTL, MBLAC1, MBTPS1, MCF2L, MCFD2, MCM3AP, MCM4, MCM6, MCM8, MCUB, MDH1B, MED24, MED4, MEI1, MEIOB, MEIOC, MEPCE, MERTK, MESD, MET, METTL13, METTL18, METTL21A, METTL25, METTL27, METTL2B, MFGE8, MFN1, MGAM, MGAT4C, MGMT, MGRN1, MICAL1, MINDY1, MLEC, MMD, MMP24OS, MMS22L, MOCOS, MON1B, MORN4, MPHOSPH10, MPI, MPLKIP, MPZ, MR1, MRAP, MRE11, MRI1, MRM2, MROH7, MROH8, MRPL18, MRPL19, MRPL21, MRPL35, MRPL39, MRPL52, MRPS22, MRPS27, MRPS9, MRS2, MRTO4, MS4A14, MSH2, MSH3, MSH4, MSLN, MTBP, MTCH2, MTERF4, MTG1, MTHFSD, MTMR6, MTO1, MTPAP, MTR, MTREX, MTRF1L, MTUS1, MUC20, MUC4, MUC6, MXRA7, MXRA8, MYADML2, MYBPC1, MYLK4, MYO15A, MYO15B, MYO5C, MYO6, MYOM2, MYRFL, MYSM1, MZT2A, NAAA, NAALAD2, NADSYN1, NAGA, NAGK, NAIP, NAPRT, NARS2, NAT8, NAXE, NBPF1, NBPF3, NCAPD2, NCKIPSD, NCLN, NCR3LG1, NDUFA10, NDUFA6, NDUFAF4, NDUFS1, NDUFS2, NDUFS5, NEDD4, NEK1, NEK3, NEK4, NELFB, NELFCD, NEMP1, NGLY1, NINL, NIPSNAP1, NIPSNAP2, NIPSNAP3A, NKAIN1, NKAIN4, NKTR, NLRC3, NLRP2, NME1, NMRK1, NOC2L, NOM1, NOMO3, NOP10, NOP53, NOP56, NOTUM, NOX4, NOXA1, NPHP3, NPHP4, NPIPA3, NPIPB2, NPRL3, NQO2, NRF1, NRG4, NRP1, NSA2, NSF, NSUN2, NSUN6, NT5C3B, NTAQ1, NUB1, NUDT12, NUDT2, NUP107, NUP205, NUP210L, NUP42, NUP85, NUPR1, NUPR2, NUSAP1, OAS3, OBSCN, ODF2, ODF2L, OGFOD2, OGFOD3, OLA1, OLFM2, OLFML2B, OMA1, OPN4, OPN5, OR2AK2, OR2D3, OR2L13, OR2L2, OR2L3, OR2L5, OR2W3, OR7A5, ORC5, ORMDL1, OSBP2, OSGEP, P2RX6, P3H3, PAAF1, PABPC1L, PACS1, PACSIN2, PADI4, PAQR8, PARP11, PARP4, PASK, PAX8, PAXX, PCDHA10, PCDHA9, PCDHB10, PCDHB2, PCDHB3, PCDHB8, PCDHB9, PCM1, PCNT, PCNX1, PCNX4, PDC, PDCD5, PDCD6, PDCD7, PDE5A, PDGFRL, PDHA1, PDHX, PDIA4, PDLIM5, PEAK1, PEPD, PEX5, PEX6, PFAS, PFKL, PGBD1, PGGHG, PGM2, PGM2L1, PGS1, PHACTR4, PHC2, PIBF1, PICK1, PIDD1, PIGN, PIGX, PIGZ, PILRA, PILRB, PISD, PITRM1, PIWIL2, PKD1L1, PKD2, PKD2L1, PKDCC, PKDREJ, PLA2G12A, PLA2G4B, PLA2G4C, PLAC8, PLAC9, PLBD1, PLCXD1, PLD1, PLEKHA8, PLEKHH2, PLEKHS1, PLG, PLLP, PLOD1, PLXNA3, PM20D1, PMS2, PNMA5, PNMA8A, PNPLA2, POC1B, POC5, POFUT3, POGLUT3, POGZ, POLDIP2, POLE, POLE2, POLI, POLM, POLQ, POLR1B, POLR2J, POLR2J2, POMC, POMT1, POMZP3, PON3, POSTN, POT1, POU3F4, PPA1, PPFIA1, PPIE, PPIL3, PPIL4, PPM1M, PPP1R14B, PPP2R1B, PPP2R3C, PPP6C, PPWD1, PRB1, PRB2, PRDM4, PRELID2, PRH1, PRIM1, PRIMPOL, PRKAB1, PRKD2, PRMT7, PROS1, PRPH2, PRPSAP1, PRPSAP2, PRR4, PRSS3, PRSS37, PRSS54, PRSS55, PSG1, PSG11, PSG4, PSG5, PSG6, PSG7, PSG9, PSMB5, PSMD13, PSMD4, PSMD5, PSME3IP1, PSME4, PSMF1, PSMG1, PSPH, PTGR1, PTGR2, PTH1R, PTPN11, PTPN12, PTPN13, PTPN18, PTPRCAP, PTPRJ, PTPRQ, PUS10, PWP2, PYROXD2, QDPR, QPRT, QRICH2, QRSL1, QTGAL, R3HCC1, RAB27A, RAB5C, RAB6A, RAB6C, RABEP1, RABGAP1, RABGEF1, RAD51AP2, RAD51C, RAD52, RAET1E, RAET1G, RALGAPA1, RAPGEF3, RARS1, RASL12, RBFA, RBL2, RBM33, RBM43, RBM48, RBM6, RCBTB1, RCHY1, RCVRN, RDH13, RDH5, REEP3, REEP5, RELT, RETSAT, REV1, REV3L, REXO4, RFC4, RFNG, RFPL1, RGMB, RGR, RHBDL3, RHD, RHPN2, RIBC2, RIC8A, RIF1, RINL, RIOX2, RITA1, RLBP1, RMDN1, RMI2, RNASEK, RNASEL, RNF103-CHMP3, RNF141, RNF149, RNF169, ROPN1B, ROS1, RP9, RPA3, RPAP1, RPAP2, RPF1, RPGRIP1L, RPL12, RPL36AL, RPL8, RPL9, RPLP2, RPS15, RPS17, RPS20, RPS23, RPS25, RPS26, RPS27L, RPS28, RPS3, RPS7, RPS9, RPUSD3, RRH, RRN3, RRP12, RRP7A, RSPH10B2, RWDD2B, S100A13, SAAL1, SAR1A, SAT2, SAXO2, SBSPON, SCAP, SCAPER, SCART1, SCFD1, SCG5, SCIMP, SCN11A, SCP2, SCPEP1, SCRN3, SDHA, SDHAF4, SEC14L6, SEC23B, SEC31B, SEC61A2, SELENOF, SEMA4G, SEMA5B, SENP2, SENP7, SEPTIN10, SEPTIN2, SERF2, SERPINE3, SETD9, SETDB2, SETMAR, SF3B2, SFI1, SFMBT1, SFTPA2, SFXN3, SFXN4, SFXN5, SGPP2, SGSM3, SGTB, SH2D7, SH3BGR, SHC2, SHF, SHMT1, SHPK, SIAH1, SIDT2, SIGIRR, SIGLEC11, SIGLEC16, SIRAL2, SIRPB1, SIRPB2, SKA2, SKA3, SKIC3, SLC10A5, SLC12A9, SLC15A2, SLC16A8, SLC1A6, SLC1A7, SLC22A15, SLC25A23, SLC25A24, SLC25A26, SLC25A27, SLC25A34, SLC25A41, SLC25A43, SLC25A48, SLC26A1, SLC26A8, SLC26A9, SLC27A6, SLC28A2, SLC29A2, SLC2A11, SLC2A8, SLC30A10, SLC30A9, SLC31A1, SLC35D1, SLC35D2, SLC35D4, SLC35E2B, SLC35F6, SLC35G2, SLC38A6, SLC39A4, SLC40A1, SLC41A3, SLC4A1AP, SLC4A8, SLC51A, SLC5A8, SLC5A9, SLC67A1, SLC7A2, SLC7A9, SLC9A3, SLC9A8, SLC9B1, SLC9C2, SLFN12, SLFN12L, SMC2, SMCO3, SMIM22, SMIM26, SMIM8, SMLR1, SNAI3, SNAP29, SNAPC4, SND1, SNED1, SNF8, SNORC, SNRNP25, SNRNP40, SNRPC, SNTG2, SNX16, SNX19, SOHLH2, SORBS3, SORCS2, SOX9, SP100, SPATA1, SPATA20, SPATA6L, SPATA7, SPC25, SPEF2, SPG21, SPMIP5, SPON2, SPPL3, SPSB2, SPTB, SPTBN5, SPX, SRA1, SRBD1, SRD5A3, SRP72, SRR, SRSF9, SSR1, ST6GAL2, ST6GALNAC2, ST7L, ST8SIA1, STAG3, STAP2, STEAP1B, STEAP2, STIMATE, STK31, STK39, STKLD1, STMN4, STOML1, STPG2, STRC, STX6, STYXL1, SUCLG2, SUCO, SUDS3, SUGP1, SULT1A1, SULT1A2, SULT1C2, SULT4A1, SUMF2, SURF1, SUSD1, SUSD4, SVBP, SYCE1, SYMPK, SYPL2, SYS1, SYT15, SYT5, SYTL4, TAF1C, TAMM41, TAS2R13, TAS2R19, TAS2R20, TAS2R30, TAS2R43, TAS2R46, TAS2R5, TAS2R50, TATDN2, TATDN3, TBC1D1, TBC1D2, TBL2, TC2N, TCEA3, TCFL5, TDO2, TDRD5, TDRD6, TDRD9, TEAD2, TEKT3, TELO2, TEN1, TENT4B, TESC, TEX10, TEX14, TEX15, TG, TGFA, THBS2, THBS4, THEM4, THEM6, THNSL2, THOP1, THUMPD1, TICRR, TIE1, TIGD6, TIMM13, TIMM44, TIPIN, TKT, TLCD3A, TLE4, TLR4, TMA16, TMA7, TMBIM4, TMCC2, TMED3, TMEM129, TMEM140, TMEM165, TMEM176A, TMEM176B, TMEM177, TMEM187, TMEM191C, TMEM192, TMEM220, TMEM237, TMEM258, TMEM259, TMEM260, TMEM45A, TMEM63A, TMEM80, TMEM8B, TMPRSS11A, TMPRSS11D, TMPRSS11F, TMPRSS5, TMPRSS7, TMPRSS9, TNFAIP6, TNFRSF10C, TNFRSF14, TNFRSF19, TNNI3K, TOGARAM2, TOM1L2, TOMM7, TPBG, TPGS2, TPH1, TPH2, TPM2, TPMT, TPO, TPPP, TRADD, TRAF1, TRAF3, TRAPPC4, TREX1, TRIM13, TRIM35, TRIM36, TRIM44, TRIM47, TRIM58, TRIM65, TRIM69, TRIOBP, TRIP13, TRMT44, TRPM7, TRPS1, TRPV2, TSC2, TSFM, TSGA10, TSHR, TSNARE1, TSPAN17, TSPYL5, TST, TSTD1, TTC12, TTC14, TTC21A, TTC23, TTC3, TTC32, TTC38, TTC9C, TTLL1, TUBG2, TUBGCP6, TULP3, TUT4, TVP23B, TVP23C, TVP23C-CDRT4, TXN, TXNDC16, TXNRD2, TYRP1, TYSND1, TYW1, TYW3, TYW5, U2AF1L4, UACA, UBOX5, UBXN6, UBXN8, UFSP2, UGGT2, UGT8, ULK4, UMODL1, UPK1B, UQCC6, UQCRFS1, URB1, UROS, USO1, USP14, USP22, USP33, USP36, USP40, USP53, USP6, USP6NL, UTP18, UTP25, UVSSA, VAMP1, VAPB, VEPH1, VILL, VIPR2, VN1R1, VNN2, VPS11, VPS28, VPS33B, VPS39, VPS41, VRK1, VSIG8, VSTM4, VSX1, VTA1, VWA5B2, VWA8, VWDE, WASHC2A, WASHC3, WASHC4, WBP1L, WBP2NL, WDR11, WDR18, WDR27, WDR41, WDR6, WDR76, WDR91, WDR97, WDSUB1, WFDC2, WFIKKN1, WIPF1, WNT2B, WWP2, XPO4, XRCC2, XRRA1, YBEY, YEATS4, YJU2, YTHDC2, YY1AP1, ZAP70, ZBED11, ZBTB20, ZBTB32, ZC3H12C, ZCRB1, ZCWPW1, ZDHHC6, ZFAND1, ZFAND4, ZFP62, ZFP82, ZFTRAF1, ZGRF1, ZKSCAN3, ZKSCAN7, ZKSCAN8, ZMAT2, ZMYM5, ZMYND12, ZNF100, ZNF107, ZNF124, ZNF132, ZNF14, ZNF141, ZNF160, ZNF177, ZNF181, ZNF189, ZNF195, ZNF208, ZNF25, ZNF251, ZNF253, ZNF257, ZNF266, ZNF268, ZNF273, ZNF284, ZNF30, ZNF304, ZNF320, ZNF335, ZNF337, ZNF33B, ZNF34, ZNF404, ZNF407, ZNF415, ZNF419, ZNF425, ZNF429, ZNF492, ZNF501, ZNF502, ZNF514, ZNF528, ZNF532, ZNF534, ZNF559, ZNF568, ZNF577, ZNF584, ZNF586, ZNF589, ZNF605, ZNF626, ZNF639, ZNF649, ZNF665, ZNF667, ZNF669, ZNF677, ZNF680, ZNF682, ZNF69, ZNF709, ZNF713, ZNF714, ZNF718, ZNF737, ZNF765, ZNF77, ZNF772, ZNF783, ZNF786, ZNF79, ZNF808, ZNF846, ZNF91, ZNG1A, ZP3, ZSCAN18, ZSCAN23, ZSCAN29, ZSCAN31, ZSWIM7, ZWINT, ZXDC, ZYG11B
